Paper: PMC12910709
Source: Rummagene, which extracts columns of genes from supplementary tables. Genes are given as human symbols even where the study used another organism, and not in the table's order.

Column: v1.xml-Table_3-Gene
Genes (10): GJB3 CENPN OTX2 ENPP6 SSR1 CELF2 EBF1 FMO1 SLC47A2 KHDRBS3
